Paper: PMC13785051
Gene lists read by software from the paper's tables and supplementary files (Rummagene). Names were converted to human gene symbols, whatever the organism studied; row order is not kept.

Column: 42255_2026_1652_MOESM5_ESM.xlsx-Abs-Target
Genes (13): ACLY, ACO2, ALPL, CKB, CS, FASN, HK2, LDHA, PLIN1, SLC2A1, SLC2A4, TOMM20, UCP1

Column: 42255_2026_1652_MOESM19_ESM.pdf-0-Unnamed_0
Genes (6): ACLY, CKB, FASN, HK2, LDHA, UCP1
